Paper: PMC6977753
Gene lists read by software from the paper's tables and supplementary files (Rummagene). Names were converted to human gene symbols, whatever the organism studied; row order is not kept.

Column: pone.0227751.s001.xlsx-Munka1-Unnamed_1
Caption: reference genes, 36 lineage markers, and 47 membrane transporters, including 40 ABC protein genes (**S1 Table**)  Relative gene expressions of cells differentiated from HUES9 cell toward the hepatic lineage.In Fig 4, the mRNA expression levels relative to the housekeeping genes were depicted, whereas in this table the fold changes are indicated. In most cases, the end point of the differentiation (mature hepatic stage) was used as a reference point as indicated by yellow highlighting. When a particular gene was not detected in the mature hepatic sample, the expression levels were normalized to that of the fetal liver RNA sample. In three cases HUES9 cells grown on feeder cells, whereas in two other cases, the adult liver RNA sample were used as a reference point as indicated. Red highlights indicate wherever substantial induction were obtained in response to sandwich culturing and/or TUDCA treatment. N.D.–not detected. Detailed descriptions of the studied genes are also listed.(XLSX)  Click here for additional data file
Genes (85): ABCB4, ABCA4, ABCG2, ABCA1, ALB, ABCG4, ABCC6, ABCD1, ABCA6, ABCC3, ABCC2, SLCO1B3, SOX17, SOX1, ABCA9, SLCO1B1, SLCO1A2, ABCD4, ABCB6, SERPINA1, G6PD, CDH2, KRT19, ABCG5, LDHA, ABCA12, ARG1, ABCD2, ABCA10, CEBPA, ABCB1, HNF4A, TDO2, TAT, CFTR, ATP8B1, CDH1, AFP, SLC47A1, ABCA2, CYP7A1, ABCC9, ABCB9, ABCA7, TAP1, ABCA8, ABCD3, ABCC5, ABCC4, ASGR1, KRT7, CYP1A1, ABCB11, ABCC8, B2M, TBXT, NANOG, GSC, ABCB10, CXCR4, CYP51A1, ABCB5, ABCC10, SOX2, KRT18, HNF1A, KRT17, POU5F1, ABCB7, ABCC1, ABCA3, ABCG8, SLC22A1, PPARA, ABCG1, SLC22A2, TAP2, ABCB8, CYP3A7, SLC10A1, GATA4, ABCC11, GSTK1, KRT8, FOXA2

Column: pone.0227751.s002.xlsx-Munka1-PC1_51_6; pone.0227751.s002.xlsx-Munka1-PC2_14
Caption: marker genes, like ALB, SERPINA1 (AAT), and CYP3A7, dominate the other end of PC-1 (**S2 Table**)  The loadings of each gene expression in the first two principal components.A detailed description of each studied gene can be found in S1 Table.(XLSX)  Click here for additional data file
Genes (84): ABCC9, SLC22A2, SERPINA1, FOXA2, CXCR4, CEBPA, SLCO1B3, ABCA10, TAP2, ABCA7, GSTK1, ALB, ABCB4, SLCO1B1, ABCD1, SLC10A1, PPARA, ABCD2, SLC22A1, CYP7A1, ABCC4, NANOG, ABCC3, ASGR1, SOX17, CYP1A1, SLCO1A2, ARG1, ABCB11, GSC, ABCC10, ABCA3, KRT18, ABCC8, CFTR, KRT19, G6PD, ABCA6, TAP1, CDH1, ABCB5, ATP8B1, ABCA8, KRT7, ABCB6, ABCA9, ABCA1, SLC47A1, ABCB10, TAT, ABCA12, ABCC1, ABCC2, ABCG4, ABCC11, CYP3A7, ABCG2, POU5F1, TDO2, ABCA2, AFP, HNF1A, ABCG5, KRT8, ABCG1, SOX2, GATA4, CDH2, ABCG8, ABCD3, SOX1, HNF4A, LDHA, CYP51A1, KRT17, ABCB9, ABCC5, ABCB7, ABCC6, ABCB1, ABCB8, TBXT, ABCD4, ABCA4
